Source: Rummagene, which extracts columns of genes from supplementary tables. Genes are given as human symbols even where the study used another organism, and not in the table's order.

Genes (6): TSC2, KMT2D, PTPRB, KMT2C, AXIN1, ATM
Column: 41598_2025_Article_91746.nxml-Table_1-Gene

Paper: PMC11954883
